Source: Rummagene, which extracts columns of genes from supplementary tables. Genes are given as human symbols even where the study used another organism, and not in the table's order.

Genes (12): AICDA CDK2 DOT1L EED EHMT2 KAT2B KMT2D PHF8 RBBP4 SIN3A SUV39H1 TET3
Column: mmc2.xlsx-TableS1-Table_S1_List_of_gene_symbol_of_ERGs

Genes (12): APOBEC1 BAZ1B CTCF EZH2 HDAC2 MBD2 PHF1 RB1 RBBP7 SIRT1 TET1 UHRF1
Column: mmc2.xlsx-TableS1-Unnamed_1

Genes (11): ARID4B BAZ2A CHD3 DNMT1 HDAC1 KAT2A MBD3 RRP8 SIRT2 SUZ12 TRIM28
Column: mmc2.xlsx-TableS1-Unnamed_2

Genes (11): BMI1 CHD4 DNMT3A DNMT3B HDAC5 MECP2 MTA1 SETDB1 SIRT6 TDG VDR
Column: mmc2.xlsx-TableS1-Unnamed_3

Genes (11): CBX3 DEK DNMT3L EP300 KDM1A MPHOSPH8 MTA2 SETDB2 SIN3B SMARCA5 TET2
Column: mmc2.xlsx-TableS1-Unnamed_4

Genes (5): CBX3 EZH2 KAT2A KAT2B PHF8
Column: mmc2.xlsx-TableS3-Gene_Name

Genes (13): CBX3 CDK2 DEK DOT1L EZH2 HDAC1 KAT2A KAT2B MECP2 MTA1 PHF1 PHF8 TRIM28
Column: mmc2.xlsx-TableS6-TableS5_Cox_regression_to_identify_key_genes_associated_with_PFI

Paper: PMC11109796
